Paper: PMC7386203 (part 3 of 4)
Gene lists read by software from the paper's tables and supplementary files (Rummagene). Names were converted to human gene symbols, whatever the organism studied; row order is not kept.

Column: 13059_2020_2089_MOESM3_ESM.xlsx-19_Mean_platelet_volume-symbol
Genes (839): A4GALT AAK1 AAMDC ABCA7 ABCC2 ABCF1 ABCG8 ABHD16A ABHD16B ABHD8 ACBD3 ACBD4 ACRV1 ACSBG2 ACSL5 ACTMAP ADAM19 ADAMTS4 ADH4 AGER AGRP AGXT AIF1 AIF1L AK1 AKAP10 AKAP9 AKIP1 ALG12 ANKDD1B ANKMY1 ANKRD11 ANKRD12 ANKRD28 ANKRD31 ANKRD52 ANO7 AOC3 AP4M1 APH1B APOA5 APOBR APPL1 AQP11 AQP12A ARAP1 ARFGAP3 ARGFX ARHGAP33 ARHGAP9 ARHGEF26 ARHGEF3 ARID4A ARK2N ARPC1B ARRDC3 ASAP2 ASB15 ASB16 ASPRV1 ATAT1 ATP6V0A2 ATP7A B3GNT4 BAG6 BAIAP2L2 BANK1 BARHL1 BCAT2 BCL7A BIN2 BLTP2 BPIFB4 BRCA1 BRD1 BRD2 BSN BTN1A1 C12orf43 C12orf56 C16orf46 C17orf107 C18orf63 C19orf33 C1orf105 C1orf226 C1orf54 C2 C21orf58 C6orf15 C6orf47 C6orf89 CALCRL CAMKK2 CAMTA1 CAMTA2 CAPG CAPN10 CAPN11 CAPN12 CARMIL1 CATSPER4 CATSPERG CATSPERZ CAVIN2 CBFA2T3 CCDC138 CCDC14 CCDC150 CCDC32 CCDC66 CCDC88B CCDC92 CCDC9B CCHCR1 CCNA2 CCNE1 CD14 CD19 CD226 CD52 CD68 CDC27 CDH15 CEBPZ CELA1 CENPU CEP170 CES4A CFAP184 CFAP251 CFAP44 CFB CHEK2 CHFR CHID1 CHST13 CHUK CIBAR2 CIMAP1A CINP CKAP2L CLDN22 CLDN23 CLEC12B CLEC3B CLIC1 CLIP1 CLMP CMTM6 CNBD2 CNN1 CNPY3 CNTN2 COL18A1 COLEC10 COQ10A CORO6 CORO7 COX6A1 CPA4 CPLANE1 CPNE1 CPNE7 CPS1 CPT1A CPT2 CRACR2B CRELD2 CRIP1 CRLF3 CSF2 CSHL1 CTSB CTSS CTU1 CUEDC2 CUL4A CUTA CYP1A1 CYP39A1 DCAF4L1 DCBLD2 DDHD1 DDHD2 DENND2B DENND2C DGKA DHCR24 DIABLO DKKL1 DLAT DLGAP5 DNAJC30 DNASE1L3 DOCK8 DOK2 DPCD DPEP2 DRC3 DSTYK DTL DYNC2I1 EFCAB5 EFEMP2 EFR3A EGFL8 EHBP1L1 EHMT2 ENDOD1 ENO3 EPB41L5 EPO EPS15 ERAP1 ERBB2 ERCC2 ESAM EVPL EXOC3L2 EXOC3L4 EXOSC7 EYA3 FAAP24 FABP6 FAM120AOS FAM135A FAM171A2 FAM187A FAM228A FAM3A FANCE FBXO24 FBXO34 FBXW9 FCHO2 FCHSD1 FDXACB1 FEZ1 FGF21 FHIP2B FHOD1 FKBP2 FLNB FLOT2 FMO4 FOXD4 FOXN1 FTSJ3 FUT2 FXYD5 GAL3ST3 GALNT16 GAPVD1 GBP6 GCAT GCG GCNT4 GCSAML GIMAP6 GIMAP7 GJA3 GLI1 GOLGA6D GOSR2 GP1BA GP6 GP9 GPANK1 GPC1 GPR174 GPR35 GPSM3 GRHPR GSDMB GSTM1 GTF2H1 GTF2H4 GTF3C6 GUSB GYS2 H1-2 H2BC15 HAAO HACD3 HAUS6 HAUS8 HCAR1 HCAR2 HDAC5 HEATR6 HECTD1 HEG1 HERC1 HFE HGFAC HIGD1B HIP1R HLA-A HLA-B HLA-C HLA-DOB HLA-DPA1 HLA-DQA2 HLA-F HLA-G HLX HMGXB4 HORMAD1 HORMAD2 HOXB1 HR HROB HSPA1A HSPA1B HSPA1L HTR3D HTR3E HYLS1 HYPK IER3 IFI30 IFITM2 IGSF9 IHO1 IL12RB1 IL17RD IL27 IL3 IL6R IQGAP2 IQUB IRAG1 ISLR2 ITGA2B ITGA7 ITGA9 ITGB5 ITLN2 IZUMO1 JAK2 JMJD1C KANSL1 KAT6A KAZALD1 KCNE4 KCNK6 KCNS1 KCTD20 KIAA0232 KIAA0319 KIF23 KIF9 KLC2 KLHDC9 KLHL13 KLHL27 KNSTRN KNTC1 KRT71 KYNU LACTB LAMC3 LCP2 LDLRAP1 LGALS3 LPL LRCH1 LRCH4 LRRC36 LRRC37A LRRC37A2 LRRC41 LRRC61 LRRC71 LRRD1 LRRFIP1 LRSAM1 LST1 LTA LY6G5C LY6G6C LY6G6F LYPD5 MADD MAF1 MAN2A2 MAP1B MAP4 MAPT MCCD1 MDH2 MED8 MEGF11 MEGF9 METTL13 METTL27 MFF MFSD2B MIA2 MICALL1 MLX MLXIP MLXIPL MMAB MOG MOS MPDU1 MPIG6B MPO MPP3 MPPE1 MPRIP MPV17L2 MS4A14 MSH5 MTA1 MTCH2 MTERF1 MTRFR MUC21 MUC22 MUS81 MUTYH MYCT1 MYH11 MYO15A MYO18A MYO5A MYOC NAA25 NACA NAGPA NANS NBEAL2 NBR1 NCK1 NDUFA6 NDUFS2 NECTIN4 NEK8 NELFE NHERF2 NHERF4 NIF3L1 NIN NIPAL1 NIPAL4 NKPD1 NLRP1 NLRP2 NLRP6 NOSTRIN NOTCH4 NPC1 NPEPPS NPIPB7 NPIPB8 NREP NRIP1 NUAK2 NUDT19 NUP210L OGFOD2 OMG OR10C1 OR10Q1 OR10Z1 OR11A1 OR11L1 OR13G1 OR13H1 OR14A16 OR14A2 OR14J1 OR14K1 OR2AJ1 OR2G3 OR2H2 OR2J1 OR2L2 OR2L3 OR2M3 OR2M5 OR2T8 OR2W1 OR2W3 OR51D1 OR52E6 OR52E8 OR52N2 OR56A3 OR5B3 OR6F1 OTOF OVGP1 P2RY2 PARD6A PARL PARP10 PARP6 PATE3 PATE4 PBX1 PCDHB1 PCDHGA2 PCDHGA3 PCDHGA4 PCDHGA5 PCDHGA9 PCDHGB2 PCDHGB6 PCDHGC5 PCSK7 PCYOX1 PCYOX1L PDE10A PDHB PER3 PFN1 PGGHG PHETA1 PIF1 PIGC PIK3C2A PILRB PITPNM2 PITX1 PLA2R1 PLEC PLEKHG4 PNO1 PNPO POC5 POLR1G POLR2D POLR3B PPIC PPM1J PPP1R37 PPT2 PRC1 PRIM1 PRKAG1 PRMT2IP PROSER2 PRPF18 PRR14 PRRC2A PSMB8 PSMB9 PSMD13 PSMD9 PSORS1C1 PSORS1C2 PTAFR PTPN12 PTPN13 PTPN23 PUS3 PVR PWWP2A PXDC1 PXN PXT1 PYY QTGAL RAB36 RAB3IL1 RAB40A RAB6C RAPGEF6 RAPSN RASD2 RASIP1 RASSF1 RBM5 RDH13 REPIN1 REST RGS3 RGS9BP RHAG RHOF RIC8A RIGI RNF168 RNF39 RPE65 RPL10A RPLP0 RPRML RTEL1 RTN3 RUNX1 S100Z SAMD9 SAMM50 SAP30BP SAPCD1 SART1 SBNO2 SCAP SCD SCGB1C1 SCGN SCN1A SCNN1A SCO2 SCP2D1 SDCBP2 SDCCAG8 SEC31B SECISBP2L SEMA3F SEPTIN4 SERPING1 SETD1B SETD2 SEZ6 SFT2D2 SFTA2 SH2B1 SHANK1 SHMT2 SIGIRR SIK3 SIRAL1 SIRPB1 SIRPD SIRPG SIRT3 SIX5 SKI SKIC2 SLC16A7 SLC16A8 SLC17A4 SLC22A16 SLC22A4 SLC24A3 SLC25A2 SLC25A22 SLC25A37 SLC27A5 SLC28A1 SLC32A1 SLC35G5 SLC35G6 SLC39A8 SLC44A4 SLC51A SLC6A4 SLF2 SLFN12 SLFN13 SLFN14 SMIM22 SMPD3 SNX21 SNX8 SORBS1 SOS2 SPATA12 SPATA25 SPATA31G1 SPATA31H1 SPDEF SPECC1 SPEM1 SPEM2 SPIN3 SPINK8 SPINT4 SPMIP7 SPOCK1 SPPL2C SPRYD4 SRRM4 SSC4D SSH2 ST13 ST3GAL5 ST3GAL6 ST7L STAG3 STARD3 STAT2 STH STK36 STK4 STRC STRN STRN3 STXBP5 SULT1A1 SULT1A2 SUSD3 SV2C TACC1 TADA2B TAP2 TAS2R41 TAT TBC1D14 TBKBP1 TBPL2 TCF12 TCF19 TCF7 TCP11L2 TCTN2 TDRD7 TENT5C TENT5D TESK2 TEX44 TGM4 THEMIS2 THOC5 TIGD2 TIRAP TMED2 TMED5 TMEM116 TMEM120B TMEM177 TMEM185B TMEM201 TMEM63A TMEM81 TNFAIP2 TNFRSF13B TNFSF13 TNXB TOE1 TP53 TPPP3 TRAF3 TRAF4 TRIM15 TRIM27 TRIM29 TRIM34 TRIM40 TRIM47 TRIM49B TRIM5 TRIM58 TRMO TRPT1 TSBP1 TSC22D2 TSNAXIP1 TTLL4 TUBA8 TUBB1 TXNDC11 TYSND1 TYW2 UBD UBE2O UBE3B UBXN11 UCP2 UFSP1 UPK3B UQCRC1 URGCP USP22 USP6 UTP14A UTS2 VARS1 VARS2 VCPKMT VWA7 VWF WAS WDR18 WDR20 WFDC10B WFDC3 WFDC9 WIPF1 WNT8B WNT9B XIAP XRCC2 YARS2 YDJC ZBED4 ZBTB11 ZBTB12 ZBTB22 ZBTB39 ZC3HC1 ZCCHC8 ZDHHC1 ZDHHC12 ZFP36L2 ZFYVE19 ZKSCAN3 ZKSCAN8 ZMIZ2 ZMYM6 ZNF132 ZNF133 ZNF142 ZNF251 ZNF264 ZNF3 ZNF300 ZNF311 ZNF333 ZNF358 ZNF365 ZNF394 ZNF470 ZNF500 ZNF512B ZNF563 ZNF589 ZNF592 ZNF594 ZNF662 ZNF695 ZNF79 ZNF831 ZNF853 ZPBP2 ZSCAN12 ZSCAN2 ZSWIM1 ZSWIM3 ZWILCH ZXDA ZXDB ZZEF1

Column: 13059_2020_2089_MOESM3_ESM.xlsx-20_Mean_corpuscular-symbol
Genes (737): ABHD14B ACAA1 ACAD11 ACADS ACAT1 ACD ACHE ACOXL ACSF3 ADAMTS13 ADAMTS4 ADGRF3 AFG2A AGER AGFG2 AGRP AGT AIF1 AK9 AKAP10 AKR1C2 ALAS2 ALDH1L1 ALDH8A1 ANGPTL4 ANK1 ANKRD27 ANKRD30B ANKRD61 ANXA9 AP4M1 AP5B1 APOA5 APOBR APOE APOL3 ARHGEF16 ARID4A ARK2N ARSA ART1 AS3MT ASB3 ASCC2 ASIC3 ATAD5 ATAT1 ATF4 ATG10 ATP11A ATP5F1A ATP5MC1 ATP7A ATR ATXN1 ATXN2 AVIL AXIN1 BAALC BAG6 BBOF1 BEAN1 BEST2 BLTP2 BLVRA BST1 BTN1A1 BTN2A1 BTN2A2 BTN3A1 BTN3A2 BTN3A3 BYSL C11orf21 C11orf87 C14orf93 C16orf54 C19orf38 C2orf42 C3orf18 C4A C6orf47 CA3 CABIN1 CABP2 CALHM1 CARMIL1 CC2D2A CCDC157 CCDC18 CCDC71 CCDC83 CCHCR1 CCND3 CCNH CD164L2 CD19 CD3G CD9 CDA CDC23 CDH5 CDKN1B CDS1 CEMIP CENPO CENPT CEP295 CEP57 CEP57L1 CERS5 CES4A CFAP184 CFAP251 CGREF1 CHAF1A CHD4 CHEK2 CHID1 CHRNA5 CHTF18 CHURC1 CIMIP4 CLIC1 CLK3 CNPPD1 CNR2 CNTN2 COG1 COL4A6 COL7A1 COMMD1 CPS1 CPT1A CPT1B CRACR2B CRIP2 CTCFL CTDNEP1 CTRL CUL4A CUTA CYBA CYP4V2 CYS1 CYSRT1 DALRD3 DCAF12 DCLRE1B DCP2 DCST1 DDX28 DEMA1 DEPP1 DHDDS DHX58 DNAAF3 DNAJA4 DNAJB5 DNAJC13 DNAJC28 DNAL1 DOC2A DOLPP1 DPAGT1 DPEP2 DPH1 DSCC1 DSTYK DUS2 DYRK1A E2F2 E2F5 E2F8 EDC4 EGFL7 EHBP1L1 EHMT2 EIF2AK1 EIF2B5 ELF1 ELL ENDOD1 ERAP2 ERBB2 ESPL1 ETV6 EVPLL EXD1 EZH2 F2 FABP5 FAH FAM110D FAM117A FAM120A FAM161B FAM186A FAM47B FANCA FARP2 FARSA FBXL19 FBXO24 FBXO40 FBXO7 FBXW9 FDXACB1 FEZ1 FHOD1 FIZ1 FMC1 FNDC10 FOXA1 FOXM1 FOXRED2 FRS3 FUCA1 FUZ G0S2 GABBR1 GABRA3 GANC GARIN3 GATC GBX1 GCAT GCSAML GCSH GIN1 GJB7 GJC3 GLRX5 GMPR GMPR2 GNB2 GOLIM4 GP6 GPR146 GPR37L1 GPT GPX5 GRK7 GSTA2 GSTO1 GSTP1 GTF2E2 GYPB H1-1 H1-2 H1-4 H1-5 H1-6 H1-7 H2BC13 H2BC15 HACD3 HAMP HAVCR2 HBB HBM HDHD3 HEBP1 HELZ2 HFE HINFP HLA-A HLA-B HLA-C HLA-DPA1 HLA-DRB5 HLA-F HLA-G HNRNPH1 HOATZ HOXC4 HSD3B7 HSPA1L HSPA4L HSPA6 HTR3B HTR3D HYAL2 HYAL3 ID1 ID3 IER3 IFITM2 IFNGR2 IL27 IL6R IMPG2 IQCF5 IRF5 IRS2 ITGAX ITGB6 JAG2 KANSL1 KCNJ16 KCNJ9 KCNK4 KCTD17 KCTD19 KIAA0408 KIF4B KIT KLF1 KLHDC4 KLHDC7B KLHL27 KLRC3 KLRC4 KNL1 LARP1B LBR LCN2 LDB3 LEPR LGALS3 LKAAEAR1 LMAN1L LMF2 LOXL2 LRCH4 LRFN4 LRIG3 LRRC24 LRRC25 LRRC34 LRRC36 LRRC37A LRRC37A2 LRRC41 LRRCC1 LRRN4 LTA LY75 MACF1 MAF1 MAGEE2 MAN2B1 MANBA MAP3K2 MAP3K6 MAP4 MAPK9 MAPT MARCHF8 MAST2 MASTL MATCAP1 MATR3 MCCD1 MCM4 MECR MED20 MEGF11 MEIOB MFSD2B MGME1 MICAL1 MIOX MLLT3 MLXIPL MMP17 MMP9 MNS1 MOG MOK MORN3 MPIG6B MRPL28 MRPS31 MRTFA MTHFR MTMR2 MTMR3 MTMR4 MTNAP1 MUC20 MUC22 MVK MYBL2 MYCL NAA25 NANS NAPEPLD NCAPD2 NCAPH2 NCOA7 NDOR1 NEB NFATC3 NFU1 NKAPL NKX2-3 NOC3L NPAT NPIPB8 NREP NRIP1 NT5C3B NTAN1 NUDT19 NUTF2 OBP2B OLFML2A OOSP2 OPN1MW2 OPRD1 OR10C1 OR10K1 OR10Z1 OR11A1 OR12D3 OR14J1 OR2B2 OR2G3 OR2H2 OR2J1 OR2T5 OR2T8 OR2W1 OR2W3 OR4X2 OR51B4 OR5AS1 OR5B2 OR5T2 OR5V1 OR6K3 OR6K6 OR6Y1 OR8J3 ORC3 OSBP2 P2RX3 PABPN1L PAM PANK2 PARD6A PARP1 PARP10 PARP6 PAX7 PCGF6 PCOLCE PCOLCE2 PCSK7 PDE3A PDE4A PDIA2 PEPD PGAM4 PGAM5 PGAP6 PHF1 PIEZO1 PIGQ PIK3R3 PJA1 PKNOX2 PLA2G12A PLA2R1 PLCB3 PLCL1 PLEC PLEKHA4 PLEKHA6 PLEKHO2 PLIN4 PLK1 PLK4 PLXNB2 POFUT1 POFUT4 POGLUT3 POLA2 POM121L2 POMT1 POP7 PPP1R15A PRDM7 PRIM1 PRMT5 PRMT6 PRMT8 PRR5L PRSS16 PRSS53 PRSS54 PSMD9 PSME4 PSMF1 PSORS1C2 PTCRA PTH2 PTK2 PUM2 QRICH1 RAG1 RALGAPA1 RAPSN RBL1 RBM27 RBPMS2 REG3A REM1 RGS11 RGS9BP RHBDF1 RHD RHOT2 RICTOR RIF1 RIPOR2 RNASEH2B RNF123 RNF128 RNF135 RNF166 RNPEP ROCK2 RPA1 RPAP3 RPP21 RPS6KA1 RPS6KB2 RRP1B RSRP1 RTN4 SAMM50 SAPCD2 SCAND3 SCGB1C1 SCO2 SCRIB SEC14L2 SEMA3F SENP7 SERPING1 SESN1 SETD1A SETDB2 SEZ6 SH2B1 SH2B3 SH3GL1 SHMT1 SIPA1 SIX5 SKIC2 SLC10A6 SLC12A7 SLC17A1 SLC17A2 SLC17A3 SLC17A4 SLC22A16 SLC24A1 SLC25A3 SLC25A37 SLC26A6 SLC27A5 SLC2A9 SLC33A1 SLC34A3 SLC38A5 SLC39A1 SLC39A13 SLC39A5 SLC44A4 SLC4A2 SLC5A6 SLC60A2 SLC7A9 SLC9D1 SLCO1B1 SMCR8 SMIM14 SMIM29 SMIM3 SMIM43 SMPD2 SMPD3 SMPDL3B SNX1 SNX15 SNX21 SP2 SPATA31G1 SPECC1 SPIN2A SPIRE2 SPPL2C SPTY2D1 SRSF9 STARD3 STH STIL STK16 STK17A STN1 STOM SUCLG2 SULT1A1 SULT1A2 SUN2 SURF2 SURF6 SV2C SWAP70 SYCE3 SYN3 SYTL1 TAF2 TAF5 TAF5L TAF6L TAP2 TBC1D10B TBC1D4 TBPL2 TBX10 TCF12 TDRD10 TEFM TENT5C TENT5D TERF2IP TEX14 TEX46 TF TFDP2 TFR2 TFRC THADA TIGD6 TIPIN TLCD3B TLR1 TLR10 TLR6 TMC6 TMED1 TMEM223 TMEM81 TMEM89 TMEM97 TMPRSS11E TMPRSS12 TMPRSS6 TNF TNFAIP6 TNFRSF10B TNFRSF13B TNXB TOP3A TPSAB1 TRAF3IP2 TRDMT1 TRIM10 TRIM15 TRIM27 TRIM38 TRIM58 TRIP6 TSBP1 TSC22D4 TSNAXIP1 TST TYMP TYRO3 UBD UBXN6 UFSP1 UGT2B15 ULK3 UNCX UQCR10 UQCRC1 URB2 USHBP1 USP34 USP49 VARS2 VPS13B VWA8 WASHC2C WDPCP WDR24 WDR83OS WDR90 WDR97 XPO5 XRN1 YDJC ZAR1 ZBED11 ZBED6 ZDHHC1 ZFAND4 ZFP36L2 ZFP91 ZHX3 ZKSCAN3 ZKSCAN4 ZKSCAN8 ZMIZ2 ZNF141 ZNF184 ZNF23 ZNF276 ZNF292 ZNF3 ZNF311 ZNF322 ZNF384 ZNF391 ZNF417 ZNF48 ZNF493 ZNF576 ZNF641 ZNF646 ZNF654 ZNF668 ZNF740 ZNF749 ZNF823 ZNF839 ZNF878 ZSCAN12 ZSCAN31 ZSWIM3 ZXDA

Column: 13059_2020_2089_MOESM3_ESM.xlsx-21_Mean_corpuscular-symbol
Genes (612): ABHD14A ABHD14B ACAD11 ACADS ACAT1 ACHE ACOT6 ACOXL ACSF3 AGER AGFG2 AGRP AIF1 AK9 AKAP10 AKTIP ALAS2 ALDH8A1 ANGPTL4 ANKRD27 ANKRD61 AP4M1 APOL3 AQP10 ARID4A ARK2N ARMC2 ARSA ART1 AS3MT ASB16 ASCC2 ATAD5 ATAT1 ATF4 ATP11A ATP5F1A ATR ATXN1 ATXN2 AVIL AXIN1 BAALC BAG6 BBS9 BEST2 BLTP2 BMP6 BORA BST1 BTN1A1 BTN2A1 BTN2A2 BTN3A1 BTN3A2 BTN3A3 BYSL C16orf54 C18orf21 C1orf198 C4A C6orf47 C9orf72 CABP2 CALHM1 CARMIL1 CASP8 CCDC18 CCDC71 CCDC83 CCHCR1 CCND3 CCNH CD19 CD2BP2 CD9 CDA CDH3 CEMIP CENPO CENPT CEP295 CEP57 CEP57L1 CERS5 CES4A CFAP251 CHAF1A CHD4 CHEK2 CHRNA5 CHTF18 CIMIP4 CLHC1 CLK3 CLMP CNPPD1 CNR2 CNTN2 COG1 COL7A1 COPS6 COXFA4 CPNE9 CPS1 CPT1A CPT1B CTCFL CTDNEP1 CTRL CUL4A CUTA CYBA CYP3A5 CYP4V2 DALRD3 DCAF12 DCDC1 DHDDS DNAJA4 DNAJC13 DNAJC28 DNAL1 DOC2A DPEP2 DRC3 DSTYK DTD2 DUS3L E2F2 E2F8 EDC4 EGFL7 EHBP1L1 EHMT2 EIF2AK3 EIF2B5 ELF1 ELL ELL2 ELOVL5 ENDOD1 ENTR1 EPN1 ERAP2 ERP44 ESPL1 EVPLL EZH2 F2 FAM110D FAM161B FAM228A FANCA FARSA FBXL19 FBXO24 FBXO34 FBXO7 FBXW9 FECH FEZ1 FHOD1 FIZ1 FLT4 FNDC10 FOXA1 FOXM1 FOXRED2 FUCA1 GATC GCAT GEMIN5 GIN1 GIPC2 GJB7 GJC3 GLRX5 GLS2 GMPR GMPR2 GPANK1 GPR37L1 GPSM3 GPX5 GREM2 GSTA2 GSTP1 GTF2E2 GYPB H1-1 H1-2 H1-3 H1-4 H1-5 H1-6 H2BC13 H2BC15 HACD3 HAMP HBM HBQ1 HEBP1 HELZ2 HFE HLA-A HLA-B HLA-C HLA-DPA1 HLA-DRB1 HLA-DRB5 HLA-F HLA-G HNRNPH1 HOXA9 HRAS HROB HSD3B7 HSPA1L HSPA4L HTR3B HYAL3 ID3 IER3 IFNGR2 IL27 IL38 IL6R IMPG2 IRS2 ITGB6 JAG2 KANSL1 KCNJ15 KCNJ16 KCNK4 KCTD17 KCTD19 KDM4B KIF4B KIRREL1 KIT KLF1 KLHDC7B KLRC3 KLRC4 KNL1 KRT16 KXD1 LARP1B LBR LCE6A LCN2 LDB3 LEPR LGALS3 LKAAEAR1 LMF2 LONRF1 LRCH4 LRFN4 LRIG3 LRRC34 LRRC36 LRRC37A LRRC37A2 LRRC41 LRRTM1 LTA LVRN LY75 LYSMD1 MACF1 MAF1 MAN2B1 MAP3K2 MAP4 MAPT MARCHF8 MAST2 MBLAC1 MCCD1 MCM4 MDC1 MEGF11 MEIOB MFSD2B MGME1 MICAL1 MIOX MLLT3 MMP17 MNT MOG MOK MORN3 MPIG6B MPST MRPL28 MRPS31 MRS2 MRTFA MTHFR MTMR2 MTMR3 MTMR4 MTMR9 MTNAP1 MTRR MUC20 MUC21 MUC22 MUS81 MVK MYBL2 MYO15A NAA25 NANS NCAPH2 NCOA7 NDOR1 NDUFAF3 NEB NEK9 NFATC3 NKAPL NKX2-6 NOTCH4 NPAT NPIPB8 NR5A2 NREP NRIP1 NT5C3B NTAN1 NUDT19 OLFML2A OOSP2 OR10C1 OR10K1 OR10R2 OR11A1 OR12D3 OR14J1 OR2AE1 OR2B2 OR2B3 OR2B6 OR2H2 OR2W1 OR5V1 OSBPL2 OSBPL3 OSBPL7 P2RX3 PABPN1L PAM PANK2 PARD6A PARP1 PARP10 PCDHA4 PCOLCE PDE10A PDE4A PDIA2 PDILT PGAM5 PGAP6 PHETA1 PHF1 PIMREG PKNOX2 PLA2G12A PLA2R1 PLCB3 PLCL1 PLEC PLEKHA4 PLEKHO2 PLIN4 PLK2 PLK4 PMPCB POFUT1 POFUT4 POGLUT3 POLA2 POLR1H POM121L2 POP7 PPP1R15A PPT2 PRDM7 PRIM1 PRKAG1 PRMT5 PRMT8 PRR5L PRRC2A PRSS16 PRSS53 PSMD9 PSME4 PSORS1C2 PTCRA PTGES PTH2 PTK2 PTPN23 PUM2 QRICH1 RALGAPA1 RASD2 RBPMS2 REM1 RGS11 RGS9BP RHBDF1 RHD RIF1 RIPOR2 RLN2 RNF123 RNF166 RNPEP RPA1 RPP21 RPS6KA1 RPS6KB2 RREB1 RRP1B RTN4 RYR1 SAMM50 SAPCD2 SCAND3 SCN8A SCO2 SEMA3F SERPING1 SESN1 SETD1A SETDB2 SEZ6 SFTA2 SH2B1 SH2B3 SH3GL1 SHMT1 SIX5 SKIC2 SLC10A6 SLC17A1 SLC17A2 SLC17A3 SLC17A4 SLC22A16 SLC24A1 SLC25A16 SLC25A37 SLC25A43 SLC26A6 SLC27A5 SLC38A5 SLC44A4 SLC6A8 SLC7A10 SLC7A9 SLC9D1 SLCO1B1 SMCR8 SMIM14 SMIM15 SMIM3 SMPD2 SMPD3 SOX11 SPACDR SPATA31G1 SPECC1 SPG7 SPIN2A SPPL2C SPRR2E SRA1 SSTR1 STARD3 STH STK36 STN1 STOM SUCLG2 SULT1A1 SURF2 SURF6 SYCE3 SYCP1 SYTL1 TAF5 TAF6L TAGLN3 TAP2 TBC1D10B TBC1D4 TBPL2 TBX10 TCF19 TDRD10 TEFM TENT5C TEX14 TEX46 TF TFDP2 TFR2 TFRC THADA TIPIN TLCD3B TLR1 TLR10 TLR6 TMBIM1 TMC6 TMED1 TMEM116 TMEM223 TMEM243 TMEM81 TMEM89 TMPRSS11E TMPRSS6 TNF TNFAIP6 TNFRSF10B TNFRSF13B TNXB TOP3A TOPBP1 TPSAB1 TRAF3IP2 TRIM10 TRIM15 TRIM27 TRIM31 TRIM38 TRIP6 TRMT10C TSBP1 TSNAXIP1 TST TTLL4 TYMP TYRO3 UAP1L1 UBD UBXN6 UFSP1 UGT2B15 UQCR10 UQCRC1 URB2 USP49 VARS2 VWA8 WASHC2C WDPCP WDR83OS WDR97 WEE2 WHR1 XRN1 YDJC ZAR1 ZBED11 ZBED6 ZBTB12 ZC2HC1C ZDHHC1 ZFAND4 ZFP36L2 ZKSCAN3 ZKSCAN4 ZKSCAN8 ZMIZ2 ZNF141 ZNF146 ZNF184 ZNF23 ZNF276 ZNF292 ZNF3 ZNF311 ZNF322 ZNF384 ZNF391 ZNF417 ZNF442 ZNF48 ZNF576 ZNF646 ZNF654 ZNF668 ZNF740 ZNF749 ZNF768 ZNF839 ZSCAN12 ZSCAN31 ZSWIM3 ZXDA

Column: 13059_2020_2089_MOESM3_ESM.xlsx-22_Neutrophil_count-symbol
Genes (475): ABCA10 ABCB6 ABHD16A ACAT1 ACKR1 ACKR2 ACOX1 ADGRG6 ADGRL4 ADORA2B ADRB2 AGER AIF1 AK9 AKAP10 AKAP6 ALDH3A2 AMPD1 AMZ1 ANGPTL8 ANKRD61 ANP32E AP4E1 APOA1 APOBEC3H APOM ARFGAP3 ARHGAP27 ARHGEF15 ARID1B ARK2N ARL11 ARL5C ARVCF ATAT1 ATG4B ATP7A ATXN2 BAG6 BARHL1 BRCA1 BSG BST1 BTG4 BTN2A1 BTN2A2 BTN3A1 BTNL2 C22orf42 C2orf69 C3orf62 C4A C6orf15 C6orf47 CADM4 CALB1 CAPG CARD6 CARD9 CBFA2T3 CCDC107 CCDC125 CCDC13 CCDC146 CCDC88B CCHCR1 CCL26 CCM2 CCNI2 CD226 CD300LF CD7 CDK3 CERKL CERS5 CFAP184 CFAP97 CHD7 CHEK2 CHRNB1 CHSY1 CLK3 CMKLR1 COASY COL21A1 COL27A1 COMT CPS1 CRLS1 CSF3 CSF3R CTDNEP1 CXCL2 CXCL6 CXCR1 CXCR2 DARS1 DDN DDR1 DDX20 DEF6 DEMA1 DGKG DHX40 DLL3 DNAJC13 DNASE1 DPP4 DSTYK DXO E2F2 EEF1AKMT2 EFCAB12 EGFL8 EHD4 EHMT2 ELL ELP3 EMILIN3 ENPP6 ENTR1 ERAP2 ERBB2 ERV3-1 ERVW-1 EXD2 EXOC3L1 EYA4 EZH2 FAM117A FAM186A FAM228A FBF1 FBXL20 FBXO38 FBXO47 FCGR2A FCGR3A FFAR2 FGF13 FGFRL1 FKBPL FLT3 FNBP4 FOXM1 FRAT2 GALNTL6 GARIN3 GATA2 GIPR GJB2 GJB7 GLS2 GMPS GNG4 GOLGA5 GORASP2 GPAM GPANK1 GPATCH3 GPR157 GPR18 GPR20 GPRC6A GPSM3 GRIN3B GRK6 GSDMA GSDMB H2BC13 HAL HAUS6 HAVCR2 HELZ2 HERC4 HFE HGFAC HLA-A HLA-B HLA-C HLA-DPA1 HLA-DPB1 HLA-DQA2 HLA-DRB1 HLA-DRB5 HNF4A HNF4G HOXD8 HPR HSD17B1 HSPA1L HSPA6 HTR4 ID3 IER3 IFITM2 IFITM3 IFNW1 IL38 INHBC IQSEC1 JAG2 JAML JMJD1C KANSL1 KASH5 KCNK4 KHK KIF9 KLF8 KLHDC9 KMT2A LAMB4 LAPTM5 LCT LEPR LIPA LMTK2 LRBA LRRC25 LRRC37A LRRC37A2 LSS LST1 LTA LY6G5B LY6G5C LY6G6D LY6G6F LY75 MAEL MAF1 MAP1B MAPT MARVELD2 MAS1 MASP2 MAST2 MBD2 MCCD1 MCM3AP MCOLN2 MDC1 MEGF8 MICAL1 MINK1 MLX MLXIPL MMS19 MOG MOSPD2 MPO MRNIP MRPL36 MS4A6A MSH5 MST1R MTARC1 MTCH2 MUC22 MUS81 MYBL2 MYO1C MYO1G NACAD NBR1 NCAN NDST2 NDUFAF1 NDUFS2 NDUFS6 NECTIN4 NEK7 NEK8 NELFE NIBAN1 NID1 NKAPL NOP14 NPAT NPC1 NRIP1 NT5C2 NUP160 NUP88 NUSAP1 OBP2B OR12D3 OR14J1 OR2B11 OR2B2 OR2H2 OR2J1 OR2W1 ORC3 OTUB2 P2RY13 PCDH10 PCDHGA4 PEAK1 PEAK3 PEPD PGBD1 PHETA1 PHKB PIK3IP1 PIM3 PKD1 PLAUR PLCB3 PNPO POLD1 POTEF POU2AF1 POU2F2 PPA2 PPCDC PPIC PPP1R18 PPT2 PRSS16 PRUNE2 PSMB7 PSMB8 PSMB9 PSORS1C1 PSORS1C2 PTPN23 PURB R3HDM1 RAD17 RC3H1 RCBTB1 REST RETSAT RFX8 RHOF RLIG1 RMI1 RNF183 RNF39 RNF43 RPP21 RPS6KA1 RPUSD4 RREB1 RRP12 RTEL1 S1PR2 S1PR4 SAAL1 SACK1E SAMD15 SBDS SBF2 SBNO1 SCAND3 SCAP SEMA4A SENP2 SERPINB2 SETD2 SETD5 SFTA2 SGSM2 SH2B3 SIRT1 SKIC2 SLC17A3 SLC22A4 SLC2A4RG SLC35D4 SLC38A12 SLC39A13 SLC39A8 SLC44A4 SLC5A6 SLC7A13 SLC9D1 SLFN13 SMPD2 SNAPC4 SNX1 SPAG7 SPATA31H1 SPHK1 SPIC SPINT4 SPOCK3 SPPL2C SRRM5 STARD3 STH STK40 STN1 STON2 STX1B STXBP5 SUMO3 SWAP70 SYNGR1 TAOK3 TAP2 TCAP TCEAL2 TCF19 TESK2 THADA TIMMDC1 TIRAP TMBIM1 TMC4 TMED8 TMEM116 TMEM214 TMEM87B TMPRSS12 TNFRSF10C TNFRSF13B TNS1 TNXB TOGARAM1 TRIM10 TRIM15 TRIM31 TRIM40 TSBP1 TSPAN32 TSPAN8 TSPOAP1 TTLL12 TUBD1 TUBG2 UFD1 UFSP1 UQCRC1 USP44 USP6 VARS1 VARS2 WDR18 WDR46 WDR97 WHR1 WHRN WNT9B XRN1 ZBTB22 ZC3H11D ZFAND4 ZFP36L2 ZFPM1 ZKSCAN3 ZKSCAN4 ZMIZ2 ZNF112 ZNF117 ZNF12 ZNF177 ZNF292 ZNF311 ZNF322 ZNF365 ZNF398 ZNF428 ZNF440 ZNF441 ZNF526 ZNF594 ZNF680 ZNF789 ZNF853 ZPBP2 ZSCAN12 ZSCAN31

Column: 13059_2020_2089_MOESM3_ESM.xlsx-23_Red_cell_distribu-symbol
Genes (474): ABCA7 ABCB11 ABCB6 ABCB7 ABTB1 ACAD11 ACADS ACBD3 ACTB ADAMTS13 ADAP1 ADGRG1 ADGRL4 AGER AGFG2 AK9 AKIP1 AKR1A1 ANK1 ANKRD27 AP4B1 AP4M1 AP5B1 APOA5 APOC3 AQP10 ARAP1 ARHGAP27 ARHGDIA ARHGEF40 ARID4A ARK2N ASB16 ASB3 ATF4 ATP11A ATP13A5 ATP2C1 ATP5F1A ATR BAALC BAG6 BBOF1 BBS9 BLTP2 BLTP3A BMP2K BMP6 BST1 BTN1A1 BTN2A1 BTN2A2 BTN3A1 BTN3A2 BYSL C14orf93 C21orf140 C3orf62 C4A C6orf15 C6orf47 CARD9 CARMIL1 CASTOR1 CAVIN3 CCDC186 CCDC32 CCDC69 CCHCR1 CCND3 CCT3 CD300LG CD9 CDC40 CDCA7 CDH15 CDH3 CDHR4 CDIP1 CDKL2 CEP104 CEP162 CEP57 CFD CHCHD3 CIMAP1A CIMIP4 CIT CKAP2 CLCC1 CLDN23 CLIC1 CLK2 CLMP CNRIP1 COG1 COQ6 CPNE4 CPT1B CRCP CROT CRPPA CTDNEP1 CTXN3 CYP2C18 CYP2C19 DACT1 DAO DCAF12 DDHD2 DEFB124 DNAJA4 DNAJC1 DNAJC13 DNAL1 DPP3 DSTYK DUOX2 DXO E2F1 E2F2 EDC4 EFNA1 EGFL8 EHBP1L1 EIF2AK4 EMC3 ENTREP3 ERBB3 ERFE ERP44 EXOC3L1 EZH2 F2RL2 FAM114A2 FAM161B FAM167A FAM186A FAM24B FAM81A FANCI FBXO24 FBXO34 FBXO7 FCHO2 FNDC10 FOXI2 FSCN1 GIPC2 GIPR GJC3 GMPR GNL3 GNRH1 GOLPH3 GOSR2 GPANK1 GPSM2 GPT GPX5 GRIN3B GSTA2 GTF2IRD2 GYPB H1-1 H1-6 H2BC13 H2BC15 HABP4 HDAC5 HDGF HELZ2 HFE HLA-A HLA-B HLA-DPA1 HLA-DPB1 HLA-DRB1 HLA-F HMX3 HNRNPA2B1 HNRNPH1 HROB HSD17B14 HSPA1L ID3 IER3 IER5L IFI30 IFNGR2 IFT38 IGSF23 IK IL20 IL27 IL40 IL6R IRF2BP2 IRS2 ITIH1 ITIH3 ITIH4 ITPA KANK2 KANK3 KANSL1 KCNJ15 KCTD17 KIRREL1 KLF1 KLHDC7B KLK6 LARS1 LCN2 LILRB5 LIMK2 LIPG LMF2 LPAR3 LPCAT3 LPL LRCH4 LRIG1 LRRC24 LRRC25 LRRC37A LRRC37A2 LST1 LTA LTBP3 LY6G5B LY6G5C LYPD5 MACF1 MAN2A2 MANBA MAP2K6 MAPT MARCHF8 MAST2 MBLAC1 MCCD1 MED4 MICAL1 MLLT3 MOG MOK MORN3 MPIG6B MST1R MSTO1 MTHFR MTMR2 MTMR4 MTMR9 MTNAP1 MUC20 MUC21 MYO1H NCAN NDUFB8 NDUFC2 NDUFC2-KCTD14 NEB NEK2 NEK4 NEK9 NEMP1 NEXN NKAPL NPEPPS NT5C3A OBP2B OR10C1 OR10K1 OR10Z1 OR12D3 OR2B2 OR2B6 OR2G3 OR2J1 OR2W1 OR2W3 OR4A15 OR51B4 OR6K3 OR6K6 OR6Y1 ORC3 OSGEP OXSR1 PA2G4 PARP10 PCDHB2 PCSK7 PHETA1 PHKB PHYHD1 PIGC PIGQ PIN1 PLAC8L1 PLCL1 PLD1 PLEKHA4 POFUT1 POFUT4 POM121L2 POMP PPARG PPP1R15A PPP1R18 PPP1R27 PPT2 PRC1 PRIM1 PRKAG1 PRMT6 PRPF39 PRRC2A PRSS16 PSMB5 PSMB8 PSMB9 PSORS1C2 PSTK PTPA PUM2 QTGAL RAB3IL1 RABAC1 RASSF4 REM2 RESF1 RIF1 RIPOR2 RNF43 RORC RP9 RPS27A RSRP1 SAMM50 SART1 SAV1 SCO2 SDCCAG8 SEC14L2 SEC14L3 SEC14L4 SEC14L6 SEPTIN4 SEZ6 SFTA2 SH2D4A SIMC1 SIPA1 SLC12A7 SLC17A1 SLC17A2 SLC17A3 SLC17A4 SLC22A16 SLC25A37 SLC29A1 SLC2A4RG SLC35G2 SLC35G5 SLC38A12 SLC39A13 SLC44A2 SLC44A4 SLC49A4 SLC6A19 SLFN14 SMIM1 SMIM14 SMIM30 SMPD2 SNAPC4 SPAG5 SPPL2C SPRTN SPTB SPTBN2 SRGAP3 ST3GAL5 ST8SIA2 STH STIL STON1 SUGP1 SULT1A1 SULT1A2 SURF2 SURF6 SV2C SWAP70 SYT17 TAOK3 TBCA TCF19 TEKTIP1 TEX35 TEX46 TFR2 TFRC THG1L THSD1 TIGD4 TIGD5 TLR6 TM6SF2 TMBIM1 TMC6 TMEM116 TMEM209 TMEM220 TMEM243 TMEM268 TMEM37 TMEM81 TMPRSS12 TMPRSS6 TRAPPC14 TRDMT1 TRIM10 TRIM15 TRIM27 TRIM47 TRIM58 TRIP6 TSBP1 TSC22D4 TST TUBD1 TXNDC11 UBD UBXN6 UNG UPK1A USP49 VPS33B VRK2 VSTM4 VWA7 WASHC2C WDR13 WDR46 WHR1 WIPI1 YDJC ZBTB22 ZBTB46 ZC2HC1C ZDHHC11B ZDHHC24 ZFAND4 ZKSCAN3 ZKSCAN4 ZMYND12 ZNF112 ZNF134 ZNF184 ZNF211 ZNF3 ZNF322 ZNF335 ZNF384 ZNF398 ZNF45 ZNF749 ZNF852 ZSCAN12 ZSCAN31

Column: 13059_2020_2089_MOESM3_ESM.xlsx-24_Platelet_distribu-symbol
Genes (578): A4GALT AAMDC AAMP ABCB11 ABHD12 ABHD16A ABTB1 ADAMTS4 ADGRE5 ADO AFF4 AGER AGFG2 AIF1 AKAP10 ALOX12 AMPD1 ANKRD12 ANKRD52 AP4M1 APH1B APLF APOA5 APOC3 APOE APOL3 AQP11 ARAP1 ARFGAP3 ARHGEF15 ARK2N ARMC3 ARVCF ATG4B ATG9A ATP23 ATXN2 B4GALNT2 BAG6 BARHL1 BAZ2A BHMT BIN2 BRAT1 BRD2 BYSL C17orf107 C17orf58 C19orf33 C1orf105 C21orf58 C6orf47 CABLES1 CAMKK2 CAMTA2 CAPG CAPN12 CAPZA1 CARMIL1 CATSPERG CCDC157 CCDC17 CCDC180 CCND3 CD164L2 CD226 CD52 CD68 CDC25A CDC27 CDC42EP1 CELA1 CEP170 CEP68 CETN1 CFAP251 CFB CHD4 CHEK2 CHRNB1 CILP CIMAP1A CIMAP1C CLDN23 CLIC1 CLK3 CNN1 CNTN2 COL18A1 COQ10A CORIN CPS1 CREB3L4 CRISP1 CRLF1 CRLF3 CRNKL1 CRTC2 CRTC3 CRX CSRNP1 CUL4A CYP26C1 CYP3A43 DCAF12 DCAF8 DDHD1 DDI2 DENND2C DENND4B DGAT1 DHDDS DHX40 DISP2 DNAAF3 DNASE1 DNM1L DOC2A DOCK10 DOCK5 DOCK8 DOK2 DPEP2 DRC2 DSE EDN3 EHBP1L1 EIF2B5 EIF3F ENO3 ENPP4 ENPP5 EPB41L5 ERBB2 ERCC2 ERVMER34-1 EXD1 EXOC3L4 EXOC6 FABP6 FAM120AOS FAM124B FAM135A FAM167A FAM171A2 FAM221B FAM228A FAM3A FANCA FBXW9 FKBPL FLT4 FMO4 FNBP4 FOXF2 FRZB FSD2 FXYD5 FYB1 G0S2 GAA GAL3ST1 GAL3ST4 GATA4 GCAT GCNT4 GCSAML GGN GINS1 GIPC2 GJD3 GLS2 GLYAT GNAS GOLGA1 GOLGA4 GP1BA GP6 GP9 GPC1 GPC2 GPD1L GPR119 GSDMB GSE1 H1-1 H1-4 HBP1 HEATR1 HEATR6 HERC1 HFE HLA-DOB HLA-DPA1 HLA-DQA2 HNRNPH1 HR HSPA1A HSPA1L HSPA6 HTR3D HYAL1 IER3 IGDCC4 INCA1 INHBC INPP5B IP6K3 IQGAP2 IRGC ITGA2B ITGA3 ITGA7 ITGB5 ITIH3 ITPA ITPKB ITPR3 JMJD1C KAZALD1 KCNE4 KCNK12 KCNK6 KHK KIF16B KIF9 KLHDC9 KLHL27 KLRC4 KMT5B KYNU LACTB LCN15 LCP2 LDHAL6B LDLRAP1 LGALS3 LGALS8 LMAN1L LPL LRCH1 LRCH4 LRFN4 LRRC41 LRRC71 LRRN2 LST1 LTA LTF LY6G5B M6PR MAD1L1 MAF1 MAPK15 MCCD1 MCF2L MDC1 MED8 MEP1A MEPCE METTL13 METTL15 METTL27 MFHAS1 MIA2 MICALL1 MLC1 MLH1 MLXIPL MNS1 MOB3A MOB3B MPDU1 MPIG6B MRTFA MST1R MTCH2 MUC22 MUS81 MUTYH MYL6 MYOC NAA25 NACA NAGPA NANS NARS2 NBEAL2 NCK1 NCKAP1 NCKAP1L NCR3 NDUFA6 NDUFAF1 NDUFS2 NECTIN4 NEK10 NEXN NFU1 NHERF2 NINL NIPAL1 NKX2-3 NLRP2 NLRP7 NOTCH4 NPEPL1 NPIPB7 NR0B2 NR2C1 NRIP1 NUMB NUP210L OBP2B OR10AG1 OR10R2 OR10Z1 OR11A1 OR11L1 OR13H1 OR14A16 OR14A2 OR14J1 OR14K1 OR2AE1 OR2AK2 OR2B11 OR2H2 OR2L3 OR2M5 OR2T2 OR2W3 OR4A15 OR4A16 OR4C46 OR4P4 OR4S2 OR5D18 OR5M1 OR5M9 OR5T3 OR6Y1 OR7C1 OR8H1 OR8H2 OR8H3 OR8I2 OR8K1 OR8K5 P2RY2 PA2G4 PANK2 PARL PARP10 PBXIP1 PCOLCE PDE5A PER3 PHETA1 PHETA2 PID1 PIF1 PIGC PIK3R3 PILRB PITX3 PJA1 PKD1 PLEC PLEKHM2 PLEKHO2 PLSCR1 PLXNB2 PMM1 PPARG PPM1J PRDM8 PRKCD PRMT2IP PROKR1 PRR14 PRRC2A PRUNE2 PSMB8 PSMB9 PSMD9 PTGES3 PTGES3L PTPN23 PTPN6 PVRIG PXK PXT1 PYGB RAB19 RAB8B RDH13 REST RMI1 RNF111 RNF168 RNF181 ROCK2 RPL26L1 RPP21 RPS6 RPTN RSF1 RWDD3 S1PR2 S1PR5 SAP30BP SAPCD1 SAT2 SCAI SCAP SCGB1C1 SDCCAG8 SEMA3G SENP2 SEPTIN10 SETD1B SETD2 SETDB2 SH2B3 SH2D3A SH3GL1 SHBG SHQ1 SHROOM1 SIGIRR SIRPB1 SIRPD SKIC2 SLC16A10 SLC16A8 SLC17A2 SLC22A16 SLC25A47 SLC29A3 SLC35G5 SLC39A8 SLC44A2 SLC4A7 SLFN14 SLX4 SMIM29 SOWAHA SPAG7 SPAG8 SPIC SPIRE2 SPTA1 SREBF2 ST13 ST7L STAC2 STAG3 STARD3 STAT2 STK16 STK36 STKLD1 STX16 SUGP1 SULT1A2 SURF2 SWAP70 SYNGR1 TAF1C TAP1 TAP2 TBC1D10A TBC1D8 TDRD7 TENT5C TFR2 THAP10 THAP4 THEM4 THOC5 THRAP3 TIGD2 TLN1 TMBIM1 TMEM116 TMEM120B TMEM132C TMEM207 TMEM214 TMEM231 TMEM270 TMEM37 TMPRSS6 TNFAIP2 TNFRSF13B TNFRSF13C TNFSF13 TNP2 TNXB TOE1 TOP2A TP53I3 TRAFD1 TRAP1 TRAPPC6A TRDMT1 TREML2 TRIM58 TRIP6 TRMO TSBP1 TSPO TTC21A TTLL4 TUBB1 TUBD1 TXK UBE2O UFL1 ULK3 UMPS UPK1A UQCRB USP12 USP24 USP35 USP6 VARS2 VPS72 WAS WASHC3 WDCP WDR83OS WDR97 WHAMM WHR1 WIPF1 WNK2 WNT6 XAB2 XBP1 XDH XIRP1 XPNPEP3 YARS2 ZBED4 ZBTB12 ZBTB22 ZBTB39 ZBTB4 ZDHHC12 ZFAND2B ZFP28 ZNF132 ZNF134 ZNF142 ZNF16 ZNF211 ZNF268 ZNF276 ZNF3 ZNF333 ZNF385B ZNF419 ZNF470 ZNF471 ZNF563 ZNF594 ZNF655 ZNF695 ZNF738 ZPBP2 ZPR1 ZSWIM5 ZWILCH ZXDA ZZEF1

Column: 13059_2020_2089_MOESM3_ESM.xlsx-25_High_light_scatte-symbol
Genes (359): ABCB6 ABHD10 ACBD7 ACD ACTR10 AMT ANK1 APC APEH APOA5 APOE ARK2N ARMCX6 AS3MT ASB16 ASB17 ATF4 ATR BAP1 BARHL2 BCKDHA BEND3 BEND6 BRSK1 BSN BTN1A1 BTNL2 C10orf88 C11orf65 C1orf56 C3orf18 C3orf52 C3orf62 C6orf15 C8orf58 CA3 CARMIL1 CBX6 CCDC120 CCDC166 CCDC85B CCR4 CCR5 CCT3 CDC123 CDC7 CDHR4 CELSR3 CEP43 CERS2 CHRM4 CHRM5 CHRNA5 CLCN6 CNNM2 CNPY2 CNR2 CNRIP1 COA8 COPRS CRIPTO CRYBA4 CTU2 CUX1 CX3CL1 CYP17A1 CYP3A7 CYP4F11 DALRD3 DCAF12 DDX20 DHX16 DMAC2 DMTN DNASE1L2 DUT ECD EGFL8 EIF2AK1 EIF6 ELAC1 ENDOD1 ENO1 EPRS1 EPS15L1 EVPL EXOSC5 FAM110C FAM228A FBXO24 FBXO28 FBXO41 FBXW12 FJX1 FREM3 FUCA1 FUNDC1 FYB2 GAA GABBR2 GABRA6 GATC GBX1 GCM2 GIGYF1 GIMAP7 GIPR GLA GLRA1 GMPR GPANK1 GPR20 GYG1 GYPB HAPLN3 HDAC4 HDAC5 HECTD1 HERC1 HFE HLA-A HLA-F HMCES HMGA2 HMGCR HPS6 HROB HYAL1 HYAL2 HYAL3 IFRD2 IFT38 IL17C IL6 IPO9 IQCF1 IQCF6 IQGAP2 IRAK1 ITGA4 ITGB1BP1 ITIH3 KANK2 KANSL1 KCNC1 KDM6A KIF4B KIFC2 KLF1 KLHL31 LAMB2 LARP4 LATS1 LCE3E LNP1 LRCH1 LRCH4 LRRC37A LTO1 LUZP4 LYPLAL1 MANBA MAP4K2 MAPT MARCHF1 MARCHF8 MCEE MEGF10 METAP2 MFSD2B MKNK1 MLLT3 MLXIPL MNT MPIG6B MPV17L2 MRPL46 MRTFA MUSK NADK2 NAE1 NANOGNB NDOR1 NDRG3 NDST1 NDUFS2 NRBP2 NRG4 NSUN2 NT5C2 NUCB1 OR10K1 OR10R2 OR10Z1 OR11L1 OR13G1 OR1J4 OR2C3 OR2G3 OR4P4 OR4S2 OR5M9 OR5T3 OR6Y1 OR8H1 OR8K5 PANK3 PBX3 PELO PFKFB4 PGA5 PHETA1 PHLDB1 PI3 PIK3CA PISD PLEKHA4 PLXNB1 POLK POLR2J PPP1R15A PRKAB2 PRMT2IP PRPF19 PRRC2A PSMA1 PTK6 QRICH1 R3HDM2 RAP1GAP RASSF1 RFLNA RHBDD3 RHOBTB3 RIOK3 RND2 RNF123 RNF212 RNF43 S100A7A S1PR2 SCAF8 SCAP SCO2 SCOC SEMA3F SERPINB3 SETD2 SFTA2 SGMS2 SH2B3 SH2D3C SIPA1 SKIC3 SLC16A10 SLC17A2 SLC1A4 SLC22A12 SLC22A16 SLC26A6 SLC2A2 SLC35D2 SLC35D4 SLC39A8 SLC44A2 SLC6A20 SLC71A1 SLFN14 SMIM1 SNAP47 SPAG8 SPANXD SPATA31H1 SPDYE2 SPG7 SPHK1 SPICE1 SPINK8 SPIRE2 SPPL2C SPRTN SPTA1 SPTY2D1 SRP14 SRRM1 SRSF9 ST3GAL5 STAB1 STH STK36 STYX SUPT7L SV2C SWAP70 SYCE3 TATDN1 TCAF1 TCERG1L TCF19 TCIRG1 TESK2 TFDP3 TFRC TLR4 TLX3 TMBIM1 TMC6 TMEM116 TMEM187 TMEM216 TMEM229A TMEM243 TMEM43 TMPRSS6 TNF TNFRSF25 TNS1 TNS3 TRAFD1 TRIM10 TRIM15 TRIM27 TRIM40 TRIM49B TRIM58 TRPT1 TSPEAR TULP4 UBAP2L UBE2O UBR3 UNCX UPF3A URI1 USP13 USP44 VEGFA VNN2 WASHC2C WBP1L WDCP WDR1 WFDC5 XRCC3 YDJC ZBTB12 ZKSCAN4 ZNF217 ZNF3 ZNF418 ZNF436 ZNF555 ZNF589 ZNF724 ZNF789 ZSCAN12 ZSCAN31 ZXDA ZXDC

Column: 13059_2020_2089_MOESM3_ESM.xlsx-28_Prostate_cancer-symbol
Genes (7): GGCX HOXB13 INO80C KLK3 LMTK2 POU5F1B PRM2

Column: 13059_2020_2089_MOESM3_ESM.xlsx-29_Colorectal_cancer-symbol
Genes (6): CCDC172 CDK2AP2 FHL3 MUTYH OSTC POU5F1B

Column: 13059_2020_2089_MOESM3_ESM.xlsx-30_Lung_cancer-symbol
Genes (10): AKIRIN1 AKIRIN2 AREL1 ATPAF2 BTNL2 CCNDBP1 CHRNA5 IFNA7 KCTD9 OR2A4

Column: 13059_2020_2089_MOESM3_ESM.xlsx-31_Chronic_lymphocyt-symbol
Genes (14): ALDOA BIRC3 CCT8 FABP7 FCGR1A FHIP2A LYZL4 NASP OR10G6 PCDH10 RBMX2 SRSF5 TNFSF18 TNMD

Column: 13059_2020_2089_MOESM3_ESM.xlsx-33_Melanoma-symbol
Genes (14): AVP CFAP70 CYB5D2 MC1R MITF MTAP NCOA6 SLC12A9 SLC45A2 STN1 STX8 TWSG1 TYR ZNF276

Column: 13059_2020_2089_MOESM3_ESM.xlsx-34_Schizophrenia-symbol
Genes (25): ACVR1B ASPN ATXN10 BBS10 CRYBA2 CXCL5 DZIP3 GRAMD2B KIAA1549L KIF22 MARCKSL1 MORN4 OAZ1 PRR11 PSMD14 RAB5B RIMOC1 RPGRIP1 SCYL1 SEC22C SMDT1 ZNF383 ZNF581 ZNF786 ZPBP

Column: 13059_2020_2089_MOESM3_ESM.xlsx-36_Major_depressive-symbol
Genes (17): AGTRAP CARF CD38 FUBP3 KLHL21 MAPKAP1 MST1R OLFML3 PRPF18 RAB24 RGS14 RPS6 SPATC1 STX19 TMEM208 ZC3H10 ZNF331
